Source: Rummagene, which extracts columns of genes from supplementary tables. Genes are given as human symbols even where the study used another organism, and not in the table's order.

Genes (8): CD79B, TBL1XR1, CARD11, PRDM1, ETV6, CDKN2A, MYD88, TNFAIP3
Column: tcr-12-05-1335.pdf-2-Gene

Paper: PMC10248585
